Gene lists read by software from the paper's tables and supplementary files (Rummagene). Names were converted to human gene symbols, whatever the organism studied; row order is not kept.

Genes (13): SCN8A, SCN4A, SCN3B, SCN1A, SCN11A, SCN9A, SCN1B, SCN5A, SCN2B, SCN4B, SCN3A, SCN10A, SCN2A
Column: pbio.3003137.s014.docx-0-Human_gene

Genes (9): CACNA1I, CACNA1F, CACNA1C, CACNA1S, CACNA1H, CACNA1A, CACNA1B, CACNA1D, CACNA1G
Column: pbio.3003137.s018.docx-0-Human_gene

Paper: PMC12021243
